Paper: PMC9013128 (part 3 of 4)
Source: Rummagene, which extracts columns of genes from supplementary tables. Genes are given as human symbols even where the study used another organism, and not in the table's order.

Column: NIHMS1795992-supplement-4.xlsx-501mel_ARID2_KO_Downregulated-Gene__name
Caption: To address the functionality of these clusters, we divided all expressed genes in SKmel147 (**Table S3**)
Genes (1982): ELK4 RO60 VWA5A ABTB2 ST7 UNG EAPP MTCL3 RNMT CTDSP2 ANKFY1 KLHL8 SNAPC4 ZFYVE26 TRMT10C HIBADH UBE2B NR2F2 FOXF2 PPIP5K2 RIOX2 JAKMIP2 HOXA1 TMEM243 DCUN1D4 RABEP1 FAM168B STAMBPL1 GLMP PRRC2B TRIM38 HOXC4 NECTIN3 CEP126 PRR3 GALNT1 PTGR3 SYF2 PHF23 MCM10 EBF1 AOC2 PRMT3 ALKBH5 CENPN PRMT6 ST3GAL1 ZSWIM6 NKX6-1 COPZ1 TXNDC9 DCP2 TOMM20 NKX3-2 PNLIPRP3 TSPAN31 TBL1XR1 CSRNP3 FAM216A MYH3 PRKCA MED6 GUCD1 PCMTD1 PFAS FBLN1 IFI16 HMBOX1 PUS1 NRAP ARID4B LAMA4 DEAF1 CHMP5 CRY1 FBH1 HNRNPA1 BCL9 ZC3HAV1 DIXDC1 LDHB SETD5 LRR1 TRAM2 COX5B FAM167A ACTL8 MON2 KANSL2 RPE BCL11A AK7 NSD1 AASDH VIM SPTLC2 TEAD1 BAIAP2L1 USP25 SNX27 CLK2 FOXRED2 XBP1 TBC1D13 MR1 GIPC3 TRIM44 DNAJB6 ANAPC1 TMEM165 GART TIGD2 ZNF839 PTPN13 SACM1L ITGA2 SPRYD4 ZNF668 RCOR1 KCNG1 H3-3A PRKD1 TTF1 MBD6 ZNF462 GATA6 NREP ZBTB2 SLC38A6 ATP1B3 DEXI ANKRD42 PIP4K2A RFPL4B CBARP CKLF LAMC3 POLE3 RBM25 PMS2 ELOVL6 DIAPH1 UGGT1 BLCAP HIRIP3 DPP7 CDC42EP2 DLST LRRK2 VTI1B RAP1GAP2 MIS18BP1 NLRP1 PSME2 FXR1 WDR81 KCTD20 STARD4 TM9SF1 FREM2 HSDL2 CPSF4 SLC71A2 NACC2 YAP1 PAPOLA CTR9 GAGE2B NPIPA8 PSMD7 ATR CTNNAL1 NLGN2 TIMMDC1 TDRD7 CLEC2B TMEM39B ZPR1 DNAJC13 ACIN1 HEG1 TMEM250 UBR4 CCDC50 LIN7C TMX3 ZNF316 TSNAXIP1 CHST2 YME1L1 WBP11 ADAT3 SNAPC1 GPR176 CNTNAP3 CAND1 CAPN5 RNF25 CKAP4 BUD13 ACAP2 RLIG1 ZNF148 PCF11 RAI14 VLDLR COMMD2 REEP2 SLC25A1 GTF2H3 IFT46 MYLK3 WNK4 SYDE1 HMGCS1 CCNK EFNB3 SLC25A36 SETD7 MRPL49 CCDC138 HNMT CCNT2 RGMB ZNG1B WIPI2 MT-CO2 UTP15 TEX9 ARRDC3 PWP2 SP4 ZNF124 PLEKHG4 IMPDH1 DKK2 FJX1 SHROOM4 ZCCHC7 AJUBA ARID4A MEPCE GCNA SDAD1 ZBTB6 MECOM REPIN1 EGLN3 MOK NDUFAF3 MDGA2 ZNF721 PSMB5 TXNDC11 KCNG3 METTL8 CNRIP1 ZBTB47 RHOF NDOR1 CCNI ZCWPW1 KANSL3 NFRKB RAB30 VCX3B PEX26 MORC3 CCDC102A DPYSL4 MT-ATP6 SLC43A3 RBAK AHCTF1 SMARCA1 NUDT21 TP53I3 ZNF688 PTAR1 ZFYVE1 HAND2 TCF7L2 PIK3CD WNT3 SNAI2 NOP58 PTGR2 SAMD5 QPRT ZNF618 MAPKAPK2 GALNT7 PFKP VAV2 BICD1 ZC3H11A LPXN BCHE MIOS NACA2 DFFA ATP5MJ POLR1F ZNF106 THOC5 TMEM54 GTPBP8 RCE1 RIMOC1 FKBP7 SOCS6 B3GALNT2 GPX8 TRA2A ZFP69B ENTR1 TNRC18 ZSCAN5A FADS1 CLDN12 MAP4K5 SKI UBE2D3 CDV3 BFSP1 RPS29 C3orf38 GTF3C4 TMOD1 DDX25 SP140L GNS ZFP90 TMEM127 CBX5 CCT2 TMEM39A SLC31A1 PGAP1 PROX1 ACTR3B QSOX2 PDCD10 RABL2B TFPI FZD1 BARD1 KIAA0586 SCARF2 WNT10B ORMDL1 FANCG GOLGA2 LAMTOR1 ARSL BOK FMO4 SIX1 HNRNPC LBX2 NRIP1 PRXL2C MINDY3 TUFT1 DYNC2H1 RPL36AL CLP1 ZNF786 FNBP1 PAIP2 PLXNA2 ELK3 FAHD2A RYBP NRIP3 THBS3 BRD3OS SRSF8 FHL1 PSEN1 CYB5R2 RIGI IL17D APOBEC3F AFAP1 LEMD3 PLEKHB1 TGFBR2 FUS NRP2 LMNB1 ATF1 TIMM8B NUP107 EIF4G2 GAGE13 CEP97 CEP164 ATF5 C2orf72 TRAF6 HSD17B12 TRAF3 NSMF PTMS PLAAT3 GAGE10 CDK13 NBPF10 NFASC TSPAN13 TSLIG2 SREBF1 SMARCA5 SURF4 GBA1 ABHD14A MED31 SLC38A2 CAAP1 GNAI1 MX1 STX17 NOTCH3 CFAP68 STEAP3 PALB2 GAGE2D SLC25A17 CIAPIN1 DPH7 HOXC6 TAGLN2 EIF5 NR2F1 PPP1R3F JMJD1C TRIM21 RPS6KC1 TBKBP1 DDX31 DYRK2 TAF6L IDI1 TOPORS VCY1B ELFN1 HSPA14 DYNC2I1 YWHAG UBP1 SMAD6 LYAR PAXIP1 GAB1 POMT2 ARHGAP1 TNS3 KCNH5 FAR1 ORAI1 FXN GRIN2D COX19 UCK2 DCAF12 SIK3 TOR1AIP2 RABL6 L3MBTL3 NABP1 SP3 UAP1L1 RHEB CDIN1 NOM1 F3 ADRB1 VPS11 ZFP36L1 PTPRD ZNF195 PTMA AP3S1 SLC4A7 PROM1 CPEB1 SLC2A10 DYRK3 RBM17 ZNG1F STEAP1B ATF2 PATL1 CNTNAP3B OSBPL8 NUDT10 RPL32 HELB CAB39 ZBTB44 UTP25 ZNF189 MDM2 CXorf38 DOK1 YY1AP1 EZH2 STARD7 ATP5MC2 GATAD2B ABCF2 REXO4 CHMP1B KIF21A ZNF775 AOC3 PXDC1 AP5Z1 PKD2 NOB1 CCDC51 APH1B RAP1B SQLE CHCHD6 PURB ZNF18 SLC38A7 CHPF ZNF589 NUDT8 KANSL1L APTX STRN3 NBPF9 KDELR3 FOXN3 PWWP3B GPR156 PER3 EIF4G1 WDR55 SUOX CD302 MSRB3 CDK2 CNNM4 NUP205 UGCG FEM1C TFDP2 XPO6 CTSS CNOT4 RNF41 AP1AR TRIM5 KCNJ2 RAB7A RPL7A HIVEP3 C9orf78 PRKACB VCX2 CRYBG3 GTPBP4 ANKRD34A NPIPA1 PTBP2 NUP160 HNRNPA0 TTLL5 DGAT2 CMTM1 OSTF1 C1orf52 TNFRSF1A PCSK7 SMN2 ARL5A MCIDAS KPNA4 TOP3A ATG4B ABCB8 NXN OXA1L SEMA3G FCF1 PAK2 CARD6 TENT4B ATP6V1E2 ABCB4 FAM117B ZNF800 JDP2 TBC1D32 CECR2 OBSCN TLCD3A CRAMP1 FOXJ3 POGLUT1 CHPF2 INSIG1 CYB5D1 APOC1 MYO1C CDC123 CNOT12 RPS13 MAEA GOLPH3 RHOJ IMPACT NAAA UBALD1 MSRB2 MROH6 PPHLN1 DDX46 TBC1D15 BTG1 MTM1 PLA2G4A LAMA1 PDE8B SMUG1 ZFAND5 TTC8 IGF2BP3 ST6GAL1 PIK3C3 SUPT16H ANTXR1 MORC2 TRNT1 REV1 DOCK10 ATP6V1D WDR19 ATOH8 SS18 DHRS4 ARL4A CA14 ANKRD52 INKA2 PDCL SLC16A7 TAPT1 IRS1 HMCN1 IL6ST NME4 PDE4DIP NABP2 RPS3A MUTYH TSKU CTXN1 TOR1B UROS SMC4 CLNS1A GTF2A1 PSPH VSIG10 MEF2A MRPS9 TOR2A NSUN4 CNOT9 MED28 NBPF14 B3GALT1 C14orf132 TBX6 HFE PAWR SLC6A15 MITD1 LRRC58 NAA40 SAMD9 CDK9 SETSIP PAX9 RIC8A SLC25A33 NFKBIA CFAP69 GREB1L FAM151B TAF4B ZNF473 PYGO1 SOHLH2 USP31 PPP1R8 TPD52L2 KTI12 PLCB3 POLR3B DHX36 MORC1 EPC2 ZDHHC5 ZBTB11 ZNF827 FAM234A CLIC4 DIPK2A GRAPL ARHGAP24 KIF3A ZNRD2 KPNA6 NGDN HSPB1 ZNF26 ABHD17B SCN3A NIPBL ANKRD26 SDC2 DHX32 VPS4B RASSF3 TMA16 SLC44A1 RECK FANCF TRPC1 LNPEP TYW3 DTX4 DDX24 ZNF532 RMND5A NBPF11 RXYLT1 SIGMAR1 ABCC4 NR3C1 TMEM44 GOLGA5 SLC35C1 PIP5K1A PPP1R12A RPRD1A CAMK1G BFAR ZBTB14 ZNF79 NET1 CFAP97 TRIM51 CTDSP1 EHD3 ZCCHC8 SRCAP ARID2 SKIL SETD4 ALG8 RGS2 ASPNAT TRO FZD7 CCNL1 PIGQ UHRF2 TRIM36 TPR GALT SSNA1 LARP4B RXRA CALD1 ARHGEF2 PASD1 HLA-B ARFIP2 LSG1 FCHO2 WDR91 EPHA7 DDIT3 CCP110 RNF149 ZBTB38 UTP11 NEB PTPN4 IQCK BAG5 UBE2R2 LENG9 PXMP4 NCBP3 NADK2 KLF11 SLC25A45 POLM AREL1 SYNJ1 CPT1C HIBCH PSD3 ZNF24 JPH1 COBL VANGL1 TMPPE MRRF CTH FLACC1 BCL2L2 NCAPH ABHD3 PLXND1 COL9A1 BCL2L13 GNG2 ZNF777 EHBP1L1 TRIP6 CDCA7L MTF2 MCC CDK18 PAX3 GNPDA1 FBXW7 POGK NKAPD1 IFI27L2 SIRAL1 PCNX4 DLX1 RAPGEF4 GNG12 ATP2B1 STIL DHCR7 CACUL1 HOXA5 FAM13A GNAO1 MED22 RNF4 ZNF282 BAZ2A IL27RA MCMBP DNAJC2 NFIA ZNF384 TFG PKNOX1 SCYL2 NRGN EIF5B PVR UTP4 SAMD4A SP100 TTC5 FKBP14 PELO PALD1 GSTZ1 LZTS2 MFAP2 IL20RB MB21D2 SMAGP ADAM23 ARHGAP17 CDC7 SMAD1 RHOBTB1 CEP170 CSMD1 CDK4 PDZRN3 ACAA2 PCOLCE ZNF768 SMARCA2 STAT2 MYO1B PPP2R5C MSL2 APRT RPL12 ATP23 IRX3 CIAO1 CATSPERE POLR1B CSNK2A2 CRK SURF6 DESI2 ADAMTS1 MARK3 NR4A3 ARHGAP27 MRPS35 PPT1 RNF152 SUB1 GOLT1B TBXAS1 KATNAL2 ZDHHC23 NRROS MAGEA10 DDR2 LRCH3 TAF10 ZAP70 NUPR1 CSKMT FYRD1 PABPN1 PIAS3 NBPF4 FMR1 RPSA2 DNAJC14 PMP2 SNU13 MAP3K9 TFAP4 RPS6 DCUN1D5 RNF38 MAN2A1 PNPLA3 CHD9 STXBP2 CYP2R1 RNF138 LIMA1 NAT10 SLC36A4 SLITRK5 NOTCH1 RHOBTB3 KCNE4 BTBD10 DDX6 MUC20 TLE4 UGT8 SMARCAD1 PCOLCE2 MIDEAS FKTN CEP290 PALS1 FNBP4 L3HYPDH NUDT4 GAGE2A SUSD6 DDX60L PARVA EXOC1 CC2D2A PARG HLCS POLR2A DYNC2I2 RPSA ZNF646 PTPRS SLC22A15 RANBP10 VPS13A ZNHIT2 CCNB1IP1 FBXO30 ASB2 CELF1 ZNF740 WDR74 ENPP2 ABL1 NFIB NIPSNAP1 RIC1 TMED8 GAGE2E SNX25 QSER1 VILL PGGHG DCP1A KCNK5 PLP2 SF3B6 SLC5A3 BEND7 FER PDLIM1 HS2ST1 STOML2 PTGES3 LRRK1 ARID5A HMGCR KCTD10 BACE1 IFRD1 CDKN2A ATG13 STXBP6 CPTP TMEM182 ZNF232 MTA2 RPL41 SH3RF1 TMEM38A MAGEA9 MVP CSNK1E TOX SLC33A1 HASPIN ACTR1B CUL1 FDXACB1 KIF5B BROX KRCC1 TET3 OTUD4 SLC39A8 MOB2 YEATS4 C9orf85 LMBR1 MRPS27 MMAB MGAT2 RHBDD2 ISM2 MEX3A TNIP2 CACNB4 TASOR WDR53 SYT15 ARPC2 LIAT1 EXOSC7 EP300 PAPLN CREB3L2 SPECC1L TBK1 RPS25 HSPG2 SPECC1 CAMSAP1 SNRK PTBP3 TMCO6 TLR3 RRAS2 TTC39A GCC2 ITPRID2 NUP54 ZSCAN32 MASTL CCDC125 FAM120AOS S100A10 GOLIM4 LAMB1 BOLA1 NUDCD1 PFKFB3 ODF2L ERH BRIX1 UPF2 COMT BCL6 TRUB2 ATP2C1 PNP CAVIN4 RPL26 JAM3 ZNF783 CTNND2 NPIPA3 OTUD1 ENOSF1 PRRG1 FAM111A GPATCH2L HOXC13 ZC4H2 SCAF11 RPL27A HINT2 CBR1 BACH1 RFX7 ENG N4BP1 CDK10 TRANK1 SEC16A WWTR1 EXPH5 TBC1D23 BOD1L1 MRAS HOXA10 UCP2 GTF3C5 FOXG1 SUMO1 ZBTB35 SLFN5 NBPF15 HMGN5 TIMELESS ZNF746 ESRP1 RBFOX2 EDIL3 KRABD3 RAB11B ASAH2B PTPN14 D2HGDH CSTF2T BAG1 GHR AKT3 CLTA EIF3F UBE2G1 AIMP2 BRD3 PTER ANO5 NRDE2 CPT1A CDC26 NFIC KDM2A FAM13B AGTPBP1 UNC50 THSD7A MTF1 ANKRD31 JAZF1 MAP3K21 AFG3L2 BRD1 CXXC1 DR1 CCDC6 C1orf226 GOLM1 ATL3 SYK FRS2 CERS6 HOMER1 PRKAA1 ACTR6 HES1 RNF150 ALKBH8 STAT6 ALDH2 RPS3 SLC4A2 CD47 MIS12 ZFR ARL6 PCBP2 RAB12 UTP3 CNOT2 ABITRAM ORAI2 ZDHHC6 NUP188 ARHGEF28 YTHDC1 YDJC TMEM131 PPFIBP2 MYL12B RSBN1L SLC1A1 AACS COMMD9 WDR26 SPICE1 CDH19 BNIP2 ZNF202 IL17RC AHSA1 NEMP2 PIKFYVE ZBED6 MATN3 ITGA1 CCNG2 CEMIP2 DSG2 EIF3M TRIM32 SFPQ CCNT1 IKZF4 NAP1L1 CROCC PANK1 RPS23 UBE2NL DUSP12 TCF4 GNA12 RBMXL1 CBX6 PAN2 SINHCAF FAM241A RRP1B PSCA CASP8 PPP4R3A APOBEC3D E2F6 ABI1 ELOVL4 DVL3 SLC39A9 BBX YBX3 THOC1 GPNMB LARP4 CYP2U1 ANKMY2 EMILIN1 LIPT2 TAF13 POLR2H UBE2N MBIP NEK11 DHCR24 ACTR3C ADAMTS13 IFT43 EXOSC9 ZZZ3 CEBPD GAGE2C HEATR1 PPIC CFLAR C5orf22 WDR36 TRMT5 METAP1 ATXN7L1 MSANTD3 DDX21 TTPA ARL13B KMT5A METTL13 EXOSC2 SLC50A1 ADGRA3 ZNF747 NKIRAS1 PSAT1 PMAIP1 B3GALT6 IQCE FOLH1 TSC1 OGFOD1 SIKE1 SLC43A1 RSRC2 FBXW2 BAMBI SHC1 MTA1 GSK3B TOB2 ABCA13 AEBP2 DAP3 SEPHS2 ODF2 PUS3 TEP1 HOMER2 PRPF19 GAA HNF4G LRIG1 DLX6 DRAM2 EPHA4 COL18A1 EXT1 PAPSS1 ZNF365 MYLK BMP2K FKBP15 TASOR2 SLIT1 BCL2L11 BID THAP7 SLC11A2 PAFAH1B2 MTPAP DENND2B ANKRD11 IFITM3 HIGD1A FGFR4 CRKL MCTP1 CHSY3 LRIG3 USP10 USP42 ZC3H8 NCR3LG1 CNNM3 OPN3 GPBP1L1 SMAD4 CCDC171 METTL1 NBPF20 VCY MAGEA2 KITLG INPP4A BATF3 WDR35 NPIPA2 DNAAF5 PROCR ATG12 WARS1 JUND ZDHHC17 CSPG5 RPL22L1 ARHGEF26 RPL37 IRX6 FAM120B FAM78A COMMD10 ABHD4 CTNS PITPNA ZNG1E FBXO45 SPOP ITPRIPL2 PIK3CA GCNT2 CYBRD1 C1orf174 TPBGL VHL VEPH1 TACC2 NAA35 TAF1A ITIH5 SLC16A1 HTR2C ZNF394 PRR13 KDM5B GTF2E1 CDK7 FAM120A NUCKS1 HMGA2 WWC2 HOXA3 INPPL1 FADS2 SESN3 RPP14 XYLT1 CHURC1 APOE ARHGEF12 HDGF TOR1A RMP64 CENPL RPL34 SDE2 SETX TNPO1 PKN2 RPL39L CYP4V2 KRR1 NRBF2 CAMK2N1 AK3 NOVA1 PPP1R15B ETS2 GAGE12I RPS8 RPP38 MAX CWC22 LAMA3 ZC3H4 TPP1 KIF7 ARHGAP5 LEF1 TINF2 CARD10 RAPGEF5 MSMO1 NUDT5 ISCA1 TUBB6 PCNX3 PBRM1 CAPRIN1 TLCD1 NACA GPR45 SETD6 PSMD13 CPM NLGN4X ADH5 TXNRD1 SMARCAL1 FOXP1 RPL35A AKIRIN1 MYH10 CYREN SLC30A7 TSFM DRC8 NT5M AMMECR1L LPL LLPH H1-10 PSMB7 KCTD5 CS SNRNP200 SS18L2 CREB1 GLIPR2 FAM53C HINFP BRI3BP PGBD2 IGSF10 FOXR2 HPSE KIAA0753 TPST2 KLF6 ARHGAP28 PSMD5 KATNB1 MLLT10 PABPC4 IGFBP2 TET2 RCC2 VKORC1L1 TMEM126B GRAP NCAM2 FBXO33 TARS3 LRRC42 HSPBAP1 ADCK1 LIPT1 SUV39H2 MAMLD1 PUM3 DCTN2 SEMA3C CTSO GNG4 DACH1 UNC119B TET1 DLGAP1 NMD3 CFAP44 SLC10A3 ANKH FOXC2 RPL9 PGM5 IL13RA1 CCDC78 SATB1 MLH3 SKP2 ANK2 VOPP1 SETD3 OLIG2 S100B MED19 EEF1B2 SLC35E3 TRIM16 PRKAG1 ARPC5L TMEM131L MYL6 C9orf40 PIAS2 ATXN7L3B RCN1 RAB15 IDH1 NCAPG2 SYNJ2BP CDIPT KMT2C KCTD3 NR4A2 GPR63 MAGEA2B TRAPPC6B MAP3K8 PCLO OPHN1 SLC25A22 YY1 TDRP ANGPTL1 NID2 NAA60 WDR12 MAPK8 TGS1 YIPF5 TMEM120B NPHP3 ZNF598 MDFIC WNK3 BICD2 HACD1 MELK DNM1L SYT13 PNN CCNY MRPS5 CFAP263 PITRM1 TOE1 MT-CO3 EEF2K PRPF39 USP15 WASF1 C5orf34 GINS3 CDC14A BPNT1 ESRRG SARM1 TMEM41B PLPP6 KCTD12 GSTO2 C1S ZFP69 ATP1B1 DNAJC30 MRPL16 CHD3 IRF2BPL GGA2 LZTFL1 TEX15 ZNHIT6 NES AFF4 DENND11 TST QRICH1 RNF157 CALM1 ATP6V0D1 CSNK1G3 FBXO36 PRKAR1B PFDN2 ARL8B CORO2A SPMIP4 PRDM11 ALCAM EIF4E3 BATF GABARAPL1 TAF1D TLE1 NIPA1 RECQL PLAA AAAS UBAP1L SET GLI3 GSDME PARP14 AKAP8 SIX4 USP22 ALDH1A1 PTGFRN CNPY1 FSTL1 LHX6 CDIP1 DNAJC25 PTRH1 KICS2 LINS1 USH2A MPST PRIM1 SRPX RAP1A CFAP298 NUDT11 TOP2B ZNF217 METAP2 ASAH2 CARNMT1 MGAT5 TM2D3 ETV3 SLC2A6 THAP5 KPNA1 ZNF639 HNRNPA1L3 FBXO10 MLLT3 TEAD4 ECPAS TYW2 DDX5 PDIA4 TGFB3 TTL SMIM30 TRAF7 SEL1L GDF11 WASHC4 ZNF267 PIK3R4 RAB2B FASTK NT5C MCL1 EPB41L2 GNAQ PALLD SMIM15 RAB21 ABCD4 RASL10B WDR75 CD46 UMPS PPP6R3 C1orf56 SLC19A2 AGO3 NBPF6 CRACR2A COA5 FTL ZCCHC9 GABPA NFX1 NFKB1 ROCK1 SLC7A6 HERPUD1 EXTL2 PISD ARHGAP10 GPC1 GGPS1 SNIP1 ARHGEF11 STON1 TMF1 MOB3C CCDC77 NCKAP5 REST TRPM3 DKC1 GAGE12J TARS1 MRPL17 KIN DGKE NCS1 MYL6B IER2 RIMKLB SLC25A46 IKBIP RPP40 PEX1 SPIN1 ZMYM1 FASTKD2 TXNL4B EPOP HSPB8 AEBP1 PCK2 CLBA1 TGFB1 AVL9 RNF7 RPS27 DNASE1L1 VAC14 ANP32E COL27A1 PCNX1 KCNA3 ORMDL2 PELI2 ZHX2 TDP1 SVIP TMEM203 ATG3 DOCK11 RMI1 RNF2 SDR39U1 ST6GALNAC4 VCX3A MEN1 DICER1 ABCA9 IARS1 RBPMS2 MAGEA11 GATA3 ZNG1A SART3 MTMR11 UBE3C CHSY1 GYPC ORC1 RAD23B ZNF664 DBF4 ZDHHC7 RND3 ZC3H14 FANCM WFDC1 TMTC3 SWAP70 HNRNPU RDH11 NAB2 TFB2M DHRS4L2 IL17RD SCD5 TXN CSRNP2 USP20 MAGEA9B RBM43 MID1IP1 TSHZ1 DVL2 PDSS1 PRPSAP2 GSPT1 SETD1A ALG2 TIGAR RSF1 RPRD2 NECTIN1 MNT ZC3H11B MARVELD1 RABGAP1 EFNA5 EEIG1 JMJD8 HLF DNAAF11 FAM124B GTF2B LRIF1 CFAP20 TIAL1 MAP3K5 ZNF141 AFF3 TRIM11 DGKI M6PR SGCB ASB7 ALX1 PHF5A PHLDB2 MAGEA1 CCDC88C XPOT C14orf119 GPR107 TRIP12 HNRNPA1L2 RWDD2B NATD1 SVIL RPS26 PPEF1 ZNF212 PLRG1 SURF2 MIER1 WIPF1 BCL10 APOBEC3A NUB1 FAM110B SRRT ESYT1 LIFR CRPPA DDIAS FAM174B PRPF38B VCX TMEM263 STOM FEN1 FHL3 U2SURP NLGN1 ARHGAP8 TARBP2 ERMAP MRPL47 CCDC59 DEPDC1 ADSS2 CCN1 DOLK PA2G4 SFT2D2 ARHGAP31 TSPAN12 HIP1R LDAF1 ZMYND19 SIAH2 PUS7 ZNF408 CTNND1 RPL24 NOD1 NPIPA5 ZBTB1 CASP4 IPO7 KCNIP3 SPTY2D1 ASB4 BRME1 RNASEL FBXL4 ZBED3 PRDX6 BTBD7 CTBS RNF31 UBA6 OBSL1 MTAP NKX2-4 ZBED5 APOBEC3B MAP1LC3B UAP1 PIK3C2A PCNX2 CCDC90B ARLN ATXN7 MBNL1 CERT1 DNAAF2 KIF2A WLS SF1 XPC BZW2 PTH2R TAOK3 PTPRG ZIC1 FIGN AP4S1 SLC25A48 FZD2 TRMO TP53BP2 LUZP1 BAZ1A SHMT2 ZNF92 RBMS1 PNMA1 NPIPA7 NEMP1 HAUS6 FDPS

Column: NIHMS1795992-supplement-4.xlsx-501mel_up-dn_ATAC-assoc_TADs-Symbol
Caption: To address the functionality of these clusters, we divided all expressed genes in SKmel147 (**Table S3**)
Genes (2176): WWTR1 RBM17 SEC16A MBD6 WDR62 ASH2L ANKRD42 MFAP2 SCN8A ZNF550 NCK2 CENPI F11R RACK1 RNF7 SPARC SUB1 ZNF548 FYRD1 NAGA CAPG PLEKHG1 UBE2V1 SVIP YIPF2 EFCAB7 RPS5 ZNF530 SLC31A1 MVB12B FAM222B SEMA6B MOSPD2 CAPS SACM1L EEF1A2 PEDS1 UQCRFS1 FBL FBXW2 NCOA1 DGAT1 NFRKB DLGAP1 DHX32 OSBPL8 SLC9A8 KCNA3 HR DNAJA4 UGT8 PSMD5 STEAP1B RCOR1 STAT6 PROSER3 CSNK1A1 ABCD1 POLE3 CDK4 DIAPH2 PALLD SLC6A17 S100A10 RBCK1 NPC1 YTHDF1 PGPEP1 CCDC167 WDR75 RPS3 BIRC7 ZNF92 BEX3 RRBP1 TSC22D2 BUB1B HACD1 NONO MX1 ZNF202 MYO1B ADGRG1 FAM184A TRIM26 PUM2 BAP1 TCF7L2 ATRN SLC35B1 LMBR1 CC2D2A NUDT21 APMAP PMS2 KIN PAK4 LPIN3 ZMIZ1 APOO DUSP22 SLIT1 SAMD10 THBS3 CDC123 POLH ZBTB11 OCA2 FDFT1 TFPI WDR47 KRCC1 RAB7A PERM1 INSIG1 SIPA1L3 SUCLG1 SCAMP2 NUDT16L1 RPN2 ASAP2 GSK3B MYPOP CERS4 ATP7A DIRAS1 ZNF543 PTH2R ZBTB14 LRRC1 RUNX3 PSAP LRIG1 ADGRB3 UMPS CORO1C STOML1 LRRC57 DCTN2 FMN1 MTMR11 NFKBIE MCEE KDELR1 KMT2B BAHD1 ZMYM3 SMYD5 DPF1 GCDH CCN1 CAAP1 LLPH PPP1R18 ATP11A CTNNA2 ZNF585B TTBK2 CTNNA1 TOR1AIP2 SLC25A37 NBPF11 LATS2 NFU1 AIMP2 GTPBP4 CKAP2 PBRM1 EBF1 SP4 PCNX2 MYO6 HACD3 ANKS1B POLR3B ODF2L NLRP2 HMG20B FAM53C HYKK MAPK9 GPATCH1 PIM1 GLB1L MOB2 OTUD3 L3MBTL1 SLCO4A1 MRPS12 PUDP ZNF136 NBAS PI15 TMEM145 SLC16A7 TM2D3 CD99 CALD1 KIF13B CHMP7 TYK2 YTHDC1 ANKRD26 ALDH1L1 CDPF1 MRPS7 HADHA CDIPT PRDX2 CDV3 MAN2C1 PPP1R12B SOBP SERF2 CYGB SLC22A5 FREM2 HIRIP3 ESYT1 REEP2 CYB5R3 PRP4K MAP3K10 CEMIP2 TPM1 CHPF2 ZNF547 IFFO2 COBL CCDC97 ENTPD7 SIRT2 PROCR COG6 TSPAN3 GGCX COX7A2L TBC1D23 KANK2 ATR MRPL37 NAGK PNMA1 TSPAN14 CTNND2 DPYSL5 TRMT6 ARHGEF4 GREB1 CTSD SUPT3H TRPV2 PIKFYVE NDUFAF4 COX6A1 POMGNT1 RAP1A EIF2D MIOS ZNF891 TRAF3 CELF1 USH2A ADCY2 CTDSP2 DSN1 CSTF2 ZNF776 HMGN4 MPZL1 MUTYH RTF1 SCN1B ATP1A1 TXN IDH3B MORF4L2 ZNF428 ACTR3B ECE1 CD46 TP53INP2 RXRA TASP1 COQ3 NRGN CXXC1 STAT5B H3-3B USP12 TUBB2A PIK3C3 SRP68 RND3 KCNH5 CD302 DMAP1 GNB5 SEMA3C CLK4 LEMD2 CSKMT VPS13C TMEM160 CLYBL IRF3 TIMM8A TBC1D17 DNAJC27 TET2 TNNT1 VRK3 PFKL SCYL2 TP53BP2 PKNOX2 SCRIB TTC13 UFSP2 MEF2A SNRPC CD109 IRS1 G3BP1 WDR54 XTBD1 ROR1 TEX261 CFAP68 WARS1 SMAP1 FANCA FOXG1 HNRNPA0 MTM1 ACTR6 PALB2 RNF19B NPEPL1 RIMOC1 GPATCH11 HPSE ATAD2 TSC22D1 AHCY YWHAZ ANKRD10 EMP1 CLEC11A ZNF569 MRNIP HS1BP3 MBOAT1 CPEB4 ETFA PEX26 TMEM147 CDC42EP3 TCEAL4 GOLGA6L4 BCAR3 EIF2AK4 ADNP SHFL PIK3CA SESN3 PTBP2 GPATCH2L PAFAH1B3 GSK3A PLD3 MRPS31 KMT2C CDS2 PLCG1 EVA1A MRPL33 GEMIN7 LACTB BTN2A1 RAB11FIP5 TSLIG3A CRYBG3 ABHD17B ACSL4 DYRK2 RFT1 CHST2 LURAP1 CFAP44 KLC4 SHANK1 APOBEC3A VPS26C SNX27 SOS1 PATJ SNTB1 LGALSL ZBTB8B TCEA2 MCM3 CARS2 CASP8 TNS1 BLVRA PHC2 TNFRSF19 UBAC2 CCNC MAP3K21 ABHD12 FKBP5 ATP6V0A1 KIF16B ETHE1 ARFGAP1 CHMP2A SH3PXD2A DDIAS SWAP70 DNAAF9 TCEAL1 UQCR10 ZSCAN9 ADAM9 EPB41L5 VPS16 CXXC5 EMC7 SOD2 UPF3B ARMC2 ZNF419 NEO1 DDX25 SNX29 SORT1 NOP56 ZCCHC2 CTNNAL1 PLP1 SDC4 ANKRD52 MSANTD3 ZNF48 SMPD2 INTS14 ATP10A RLIG1 SMTN WDR35 GLA TACC2 CEP89 SSH3 AKT2 USP22 ZBTB38 S100A1 ZNF786 SLC37A1 CKAP2L HMGCL PRMT2IP SHKBP1 LRFN3 MAT2A NDUFB9 TSHZ3 DHCR24 KIFC1 SPICE1 NAV1 TLN2 ANXA4 TRIM9 PLPP6 NF2 ANAPC16 MED6 PARVA EMD GOSR2 MLPH CSNK1G3 SLC4A2 CLK2 HSPA14 LEMD3 BLVRB F3 CCDC146 WDR76 VIM PIGF ZNF337 ELFN1 PRDX4 MOGS ZNF141 CYC1 CIBAR1 RPL36A PPIL1 APOBEC3B GGA2 KLF6 ATP13A2 EDIL3 FNBP4 TIMM8B DNAJC5 SMARCA2 TNFAIP3 HEATR5B SIL1 PPIP5K1 RPS27L C19orf12 VPS36 EXOSC5 TTYH3 RASSF2 VPS9D1 MID1IP1 NDUFAF1 MPI TMEM230 COMMD6 CCDC90B FZR1 NAT16 MAPKBP1 BOLA1 CPXM1 CSE1L KIF3C QPCT FDXACB1 FRS2 TPPP DOP1A TCEAL9 LHFPL6 DMXL2 MTRF1 SH3PXD2B PPARD PREP HHAT PLEC CYB5R2 TUBB3 JPH1 PPP1R37 KDM5B PSMD10 MORF4L1 LRCH4 ZFR GPD1L YIPF3 ZNF700 MIPEP CLINT1 ZNF512B PIGB TEAD1 RAD51 ATP1B1 ZNF823 MAVS CCNDBP1 ABI1 BCL2A1 MED23 GNG12 KRABD3 DHX36 TMED3 QRSL1 DYNLRB1 PDLIM1 TOM1L2 KAT6A POGK KANSL3 MB21D2 CMBL HEBP2 MYLK ELOVL5 TUBGCP2 PDIA4 SAP18 STK24 C22orf39 ABCB8 PTPRA IDH1 PLOD1 PLB1 PREPL TMEM14B TMEM94 HOMER2 NCAPH HLA-C PRKD1 PHKA2 PLAT IGF2BP3 RAB21 KLF13 SLC25A13 SMIM8 MEA1 NAP1L1 FER NCOA6 FMO4 PCBP2 ARL3 SLC23A2 EIF3C ZCCHC3 GALNT7 PCLAF RPL24 ZFP62 DYNC1I1 SUSD6 ZNF140 PDLIM2 BRI3BP MGAT5 CDC26 FHIP2B SORBS3 RMDN3 GPR157 SMOX ATP6V1B2 RAB3C BRAT1 UBE3C MAP3K5 SPC24 PXMP4 SNX9 RPS16 ARRDC3 MBOAT2 FOXO4 TBL1XR1 RB1 GTPBP2 DIXDC1 PEX6 SNX17 ZNF783 TYW2 KIF21A HSPBP1 ZAP70 TMEM129 BTN2A2 ZNF493 SHB BLOC1S6 GABRB3 MAGT1 TFDP2 GINS1 JMJD6 PRELID3B EPC2 CADM4 NR4A1 HIVEP3 ARID5A JAG1 PROX1 PLEKHH2 UQCC1 DYNC1LI2 LRFN1 CANX JAZF1 DNASE2B MAP3K9 EEF1E1 OGFR GAK ZNF652 LIN7B FRMD5 PSME4 PCNX3 PRIM1 TTC19 BCL10 TYW3 ITGB8 CRLS1 PRKAA1 CCNI RIMKLB ALG13 TRA2A PTPRD RBPMS ISG15 SLC25A17 NUP107 NUDT10 TYRO3 HECTD3 SCRN3 GLCE ZFAND6 DDX24 CARD6 ARL5A AFF3 POMGNT2 ANKRD46 CTSB EIF5B PEAK1 GRHL1 AFG1L ZNF777 DNMBP YPEL5 GABBR1 DIAPH3 RORA ADIPOR1 FKTN CAPN2 TSPAN6 HERC2 CLCC1 PPP5C CPSF3 BMP2K EXOC6B MAML3 TRAPPC12 APOBEC3F SPIN1 NSF UTP14C SAP30BP ADD2 SLC50A1 AHSA1 PPFIBP2 XPO4 RPS6KA2 EIF4EBP1 SLC39A7 PEX11A JAM3 PRR13 PCNA NAT14 NHSL3 VGF RAP2C COL27A1 CIAO3 C10orf90 SAMD4B DEF8 ARHGAP35 SH3KBP1 KHK MESD JDP2 NAA40 SDC2 OLFM2 IL17RD PIR RPL37 UBL3 ADISSP TOE1 EMC4 MAPK4 PRDM9 BTBD3 EPS8 KCNS3 PEX13 PNPLA6 AACS PARP6 KATNBL1 ZNF805 PROSER1 PTGR2 PLEKHF1 MGAT1 NDFIP2 TUBGCP4 AFTPH FNIP2 MPC2 ZNF639 BABAM2 SLC27A1 ACSL3 ARV1 IKZF4 WDR12 CLBA1 NABP2 EIF5 PHLDB3 NRSN2 FIGN DCUN1D5 TBC1D8B SNX10 HMGXB3 TYW1 RXRB ZNF746 ERGIC1 NEB PREB CIB2 C6orf136 HEXA ZNF133 PLEKHJ1 LPL POMT2 SKIC8 RHBDF1 E2F1 VWA5A FCHO2 SLC16A6 NSD3 KCTD7 CDC42EP2 ZKSCAN3 NR4A3 THAP5 ITGB1BP1 LLGL2 NUB1 ZNF254 ZNF264 OFD1 WDFY2 SFT2D2 DENND2B ST7 DDRGK1 PPOX MYOZ2 FAM114A2 HFE MTCL3 SIRAL1 ZDHHC9 KATNAL2 INPP5A ISYNA1 OIP5 HAND2 TMOD2 ALMS1 QPRT NRAP TRIM28 PKM REPIN1 KPNA2 ITM2A YY1 NOTCH1 RBFOX2 AUNIP IGSF8 CRNKL1 NCOA3 NENF SPRYD7 CHAMP1 SDC3 EXOSC2 SNX33 NDN HMGB1 PRKCD ZNF318 DLC1 COLEC11 KIF13A GLI4 GPR156 GPALPP1 RGS20 BAMBI PRTG EDNRB ACTR3C ME2 TTC7A SNRNP200 RAP1B NBEA FAXC UQCC5 ARNT2 C1orf198 ABITRAM MEGF8 DCLK2 CBFA2T2 GYG2 EXTL2 OST4 CENPO YEATS4 WDR46 SLC36A1 ZNF282 ACSL1 YIF1B ZNF749 TUFT1 CCDC61 SLC25A5 TAB3 ONECUT2 FAHD2A NUDT3 SAMHD1 RAB8B MFGE8 BPNT1 CUTA CENPB SPPL2A ZNF761 GPR63 DLGAP5 PCF11 RNF24 RTN4 ADAMTS17 HAUS5 ECI2 HLA-A NUDT11 PAPLN DNAAF5 FLACC1 ARFGEF2 TMEM127 NANP CLPX BNIP3L PDLIM3 ZNF814 KAT2A NCKAP5 STMN1 FAM110B CCDC6 NEDD9 RETREG3 MATN3 PDIK1L GFPT1 ADAM17 MRPS18B PTCD3 WSCD1 RAB30 ZNF738 C17orf67 ZC3H13 UNC50 BROX TRMT9B RASGRP1 CYP27A1 USP34 KIAA0930 SLC4A7 SPSB1 TBCB EHBP1 RAD23A GNG2 CNOT6 RPL39L TNIK TOMM40 LUC7L3 EZH2 TIMM50 MRPS26 MGRN1 SPTBN1 KPNB1 BBX MRPL57 ZNF417 ADRB1 DCTN1 FBXO48 SNRPB ZBTB33 RMP64 COPZ1 DNTTIP1 CPLX1 SDHB LRMDA ZNF606 CYB5R5 MYL6 KHDC4 DPP8 RWDD2A MYO9B ZSCAN29 TRNT1 SCML4 STXBP5 KBTBD6 MED25 ERLEC1 CDC16 TJP1 TBC1D7 CADPS RIOX2 PIAS1 RANBP3 DEF6 ITM2B CDKN3 PGM3 CTSH MED4 RABGAP1L CCT5 RGS7 SMARCAL1 SLC25A23 SLC6A6 TMEM214 RPL41 EXOC2 PRADC1 ADAM12 ECPAS NAV2 SCARB1 IPO5 ACSS2 CACNB4 PPT1 MRPL49 LEF1 MIDEAS FANCI ATXN7L1 AP3M2 STRN4 STX7 LAMC3 SLC6A15 TBC1D9B PCMTD1 DUSP5 LRRC42 DESI2 CEP290 PUS3 POLR2H ERI3 DUT FN3K PDE8B GOLPH3 IVD KIF23 FJX1 ALCAM PITRM1 MBTPS2 RBM43 ABHD2 PNISR COMMD2 NDUFA1 LENG8 FOSL2 ZNF772 CYB5A ENTR1 LIPT1 CIAO1 SEMA6D AK3 COA3 DDIT3 RALGAPB DHRSX ITPKC KIDINS220 UGCG VILL ST6GALNAC2 LCP1 NUCB1 DDX60L RARS2 PHF6 DNAJC15 CCNG2 DNM3 ZNRD2 BRSK1 FSTL1 PAPOLA HEY1 ZFYVE1 BID TM9SF2 CTSZ RHOQ CBX5 ARHGAP33 MTA2 MICAL1 SLC1A1 CCNB2 SMAD1 RETSAT CTNNBL1 EHBP1L1 VARS2 SPAG9 PSEN1 PTTG1 FOXO6 LIG1 CDADC1 NIPAL3 HOXC4 POLB ZNF526 VHL ATP1A3 GNG7 ZNF555 CDK5R2 ZNF460 ESR2 MCC GDF11 LRRC58 AGBL5 SUV39H2 CHCHD3 TBC1D8 GBA1 ERVK3-1 GTF3C2 ATP5F1E TIMELESS RPL27A ZBTB46 CLN3 TSPAN31 FBXO22 PPP1R11 GSTO1 EXOSC9 P4HA2 SMUG1 FKBP1A ALDOA TUBGCP5 CHN1 PHACTR1 PIGT FASTK LY6E GRK5 ZNF71 ACTR1B TLCD4 MDGA1 PIGU ZFAND3 MBNL1 LDLRAD4 RSAD1 DOCK10 ZKSCAN2 HOXA10 PPIC SLC29A1 ZNF462 SMS RRM2 LIN7C RHOBTB2 ZC3HAV1 PA2G4 FBXL4 CNPY1 IDUA ATXN7 BATF REEP4 SMARCA4 NSFL1C ATG3 LGALS3BP MAGEB6 NOM1 ATAT1 LONRF1 FAM124A PARP16 AAAS MKKS CACHD1 DYNC2H1 CNNM3 NFKBIB COX5A ACAP3 FAM124B CAPNS1 USP8 ITPRID2 SLC22A15 PRKAR1B UBE3A GSTO2 MDC1 BTN3A2 EIF6 RPUSD2 MCTS1 LZTS1 TTLL4 GTF2F2 NDUFB3 ZFP41 DDR2 AP2A1 ST3GAL1 ST6GAL1 ISM1 DGCR2 USP42 CS CCND1 DAAM2 CCT2 CUL7 CATSPER2 COMMD10 PSENEN XRCC1 TMEM62 DEPDC5 RAPGEF4 APBA2 SFXN2 UTP3 EIF3G SNRNP25 SMG9 DCT PPP1R21 WDR91 MICAL2 SLC33A1 PDE6D C14orf132 CELSR2 RUVBL2 SLCO5A1 MAPK3 ATPSCKMT RPP38 SMIM29 METAP1 ZNF304 BAIAP2L1 METRN TFEB STMN3 LINGO1 CCHCR1 CCDC9B CKAP4 EOMES STRN ADAM10 BECN1 MCM8 POPDC1 ACO2 SPATA13 FNDC3A PCNX1 CSNK2A1 FBXO25 MRPL28 CDC25B DACH1 TAF13 ARHGAP28 GOLM2 ULK3 DNAJC14 CD22 SLC30A3 RBM26 ENTPD1 KIAA1549L RNF170 H1-10 ANO8 RBM25 HLA-DPA1 PHIP LPAR6 PURB HNRNPU SOX8 TRIM13 PCYOX1L ZNF706 PRMT7 LAMA1 SH2B1 TFB2M VAMP2 VPS54 MAD2L1BP PWP2 SLC66A3 MARK3 ARAP1 PARG PTGES3 NELFCD MRPL19 MARK4 PPP6R1 PLAA NEIL2 DRC8 NDUFS7 CLMN CTNNB1 DDR1 ARID3B MARVELD1 TTLL5 PTK7 CNOT3 KCNIP3 TPMT FABP7 RAB27A PACSIN2 ARHGAP23 ZKSCAN8 MTBP BAZ2A HEY2 HEG1 BCL2L13 ZNHIT2 LITAF ZNF527 HM13 MYL6B TCF19 LYPD3 EZH1 PLAGL2 NRM WLS MFN2 TEAD3 COA5 DUSP15 IDH3A SLC2A10 RASA3 EYA4 MTUS1 ASB2 RHPN2 TUBG1 ARHGAP19 AP1B1 PIP4K2A SPAG1 ATP13A1 C1GALT1C1 UAP1 MSH3 NUSAP1 CEP97 TRIM52 URI1 ZNF256 TBC1D10B NOSIP DYM RAPGEF5 ATOX1 FAM161A LCMT1 LAS1L IKBKB PRICKLE4 SLC17A5 MED29 RTKN KCNJ10 ZNF611 UPF2 MASTL DUSP10 KCNB1 HK2 PAF1 MED28 CPEB1 TBC1D2B GOLGA7B CYREN CDK2 NDUFA3 FAM117B SLC2A1 PRDM15 MVB12A INPP4A CERT1 TGDS STK35 TRIM62 C1orf226 ANKH STK4 LARP4B GALM KATNAL1 CILK1 RNF150 CLPTM1 KIZ MED24 CASC3 RCN2 PSMG4 NDUFAF3 MRPL22 RAD54L HNRNPA3 MSRB3 AARS2 SGTA ISOC2 FUCA1 AGFG2 BTN3A1 ANO5 HABP4 TP53TG3B STAMBPL1 ADD1 TNKS RNF130 RNF144A POLDIP2 TOMM34 NATD1 SLC30A7 NDUFAF5 ILRUN STIM1 SRSF8 QSER1 ARIH1 USF2 RAB17 HMCN1 CPD GLI3 ZDHHC11B STARD5 PPFIA3 NAPRT MINAR1 CPNE5 PPP2R5D GTPBP8 CACUL1 GPNMB HPCAL1 NDST1 TCP1 TRIM44 TLNRD1 TSFM TTC31 YME1L1 HSPB8 ATP6AP1 CEP85L MRPS25 HMGCR NEMP1 ZFP69B STX17 COQ8B TRPC4AP HLA-F PSMA4 ZNF875 PRKDC TENT5A PRKD3 HSPG2 MCM10 LRPAP1 SDHAF1 TMTC4 RABAC1 BPHL PRPF31 INTS10 PCM1 MKNK2 ZFP69 RASD2 LUZP1 MMUT TIMP2 ZDHHC18 HINT3 SELENOW TBX3 STXBP6 RUFY1 TMED8 SDCBP ZBED11 SUOX FAM199X CENPM WFDC1 DIS3L KDM1B RBMX2 TMEM170B SARS2 TMX4 LBR STARD7 BCAP31 TMEM63B RPAP1 SCAPER NOD1 SEMA4F ARL17A HDAC11 POLD1 TTC21B HELB UBE2M ZBTB44 EXOC3 GPR180 CMTR1 WDR74 ENTPD6 MMD SLC16A4 TBC1D22B RGL2 ZSWIM5 NAPB STON1 BPGM PDSS2 MAPRE3 SUGT1 TNS3 OAT CNOT2 OSBPL10 ZNF880 RHOJ ALDH4A1 GPC5 PAEP FOXN2 RBM42 RALY FARSB HS2ST1 ZNF148 MGAT5B ITIH5 FARP1 NRTN HMGA2 MITD1 SCAF1 TOP2A VLDLR ZNF740 MAST2 PYGB SCD5 HNRNPUL1 MAGED2 DNAJC25 KIF7 HIBADH TPR TRIP4 FDPS NFASC UBE2S FBXL2 CD276 PHF1 BIN3 GADD45GIP1 BCL2L1 MYO10 HLA-E PDSS1 CPSF4 APLP1 ERLIN2 GSDME RPSA BCLAF3 HP1BP3 STN1 PPP1CB BOD1 GZF1 STOM CCDC150 EPHX1 ERI1 TNFRSF21 ZNF587 RRP1B PTPRG NRG2 ATP7B SLAMF1 EMC3 CUL1 ERCC2 PLEKHG2 RAB11FIP1 SLC39A9 CDK16 ZNF138 EIF2B3 SLC5A4 ICOS COTL1 MAMLD1 TRIM5 KCMF1 EFNA5 RAB4A SPTBN4 ELMOD3 ZNF618 PODXL2 CALM3 RHOB NHLRC3 TRAPPC11 GOLGA6L10 UBE3D NLGN1 TMTC3 ITPA ABCF2 KPNA4 SAE1 RHBDF2 IGSF3 LINGO2 ITGA10 FAM13B PRKCE PFKFB3 ENOX2 SAPCD2 DGAT2 TCF4 RNASEH2A BCAT2 PLPBP AGRN NUP210 GPAT4 POPDC3 PDZD4 PLCB1 EIF3CL HDAC5 PDE4B DDHD2 ARHGEF26 SHMT2 ALDH1A1 UBR1 CDK5RAP1 MED12 MAPK6 RPS26 ARHGAP11A TIGD6 M6PR TCEAL8 SEMA4G LSM3 SPRYD4 ZNF470 DLG2 SHARPIN MAP4K3 AIFM1 KCNK5 TRIM69 ANKRD31 TRANK1 C1orf52 PWWP2B WWP2 ARHGEF12 RNF152 RIPK4 RAD50 HLA-DMA METTL1 APOBEC3D CCT7 EML4 BMF EFR3B MINDY2 POLR3GL DEDD2 RAB1A TFAP2A RCBTB2 TUBB4A EPAS1 RPL26L1 SMARCE1 TRMT2B CLK3 KITLG PDIA3 FAM120C NSMCE3 TM9SF4 PI4KB SHC4 BRIX1 RTN4IP1 NUFIP1 COX7A2 HES4 TMEM126B IL17RC C9orf85 BHLHE41 SPG11 GNB1L ABL1 PSAT1 TFPT ADA TKT SH3BP5 EHD2 STX10 R3HCC1 MYDGF TAP1 ZIC5 DBNDD1 ZNF721 GPR160 RANBP9 SCD RPL34 STAT2 COX7B GPRIN3 C19orf47 GHR GPX8 VANGL1 KLHL8 GALK2 ATG4A ZBTB37 NUDT5 HNMT CYTH1 CST3 XRN2 PIAS2 GADD45B PLA2G4A RBL1 RNF181 ALG5 ZNF17 CENPT ARVCF OTUD4 DSTN PMM1 PTPRJ RADX KPNA3 PRDM7 C6orf89 RAB10 ZNF573 UBAC1 PSD3 GOLGA6L9 PPP2R1A TRIM45 MSI1 JAKMIP2 TRIM32 ESRRG DNAJB6 MAPK14 IDH3G LIMK2 TAF6L PLEKHO2 ARMCX3 MMP24OS DUSP8 C2CD2 LGALS3 PPM1B LRIF1 SNX3 YWHAQ SUPT20H GREB1L ARL6 BOP1 ATG12 USP53 CYSTM1 C11orf68 PLEKHA2 B4GALT5 MRPS18A ZSWIM9 PNKP AP3S1 SOCS5 PRPF6 ZNF418 ABHD3 PLCB3 UCHL3 KCNG1 PIGL ICE2 EXPH5 FAM219B GSTZ1 KCNMB4 STAU1 ACTN4 PARP9 GCC2 SNX1 RHEB DYNC2LI1 FLOT2 SKIL ATXN7L3B PABPC1L ARHGAP18 LAMP2 DPYSL4 UBE2Q2 COLGALT2 GIT1 CNPPD1 NUP160 RACGAP1 STEEP1 TARBP2 HNRNPH2 ABHD17C TARS3 DUSP4 TRPC1 CHRNA7 CHRNA5 TMEM164 NAA20 RAI14 MAP1S THSD7A VPS39 SNAPC4 UGGT2 CCDC78 SLC25A14 PPIB GTF2E1 MINDY3 PAN2 JOSD2 CEMIP FNBP1L USP39 EID2 PRKAR1A CHMP4B FANCL IFI27L2 CNNM4 THEM6 RCAN3 CACNA1H EXT1 FOLH1 TRIO CAVIN4 ZMAT5 SH3RF1 NECAB3 COX6B1 MAPDA CSTF2T UBA1 CARD9 FAN1 MTMR10 TSLIG3C SLC30A4 CDK17 CIC VPS52 LRCH1 RALGAPA2 SMAD9 FANCF ACTL8 PRKD2 ZNF551 BMP1 ARHGAP24 RPUSD3 SLC25A24 TANC2 SCG2 SLC44A1 PRPS1 COG3 EGLN1 CHTF18 ZSCAN22 SPMIP4 MBP MVP DHX34 TP53BP1 PPP1R3B RHOBTB1 TMEM263 LZTFL1 FOXC2 THAP9 ISM2 UPF3A PABIR2 SOX12 OPLAH TPX2 SRP14 AKT3 NKAPD1 ZNF212 RMI1 QRICH1 FGF13 MSTO1 FGFRL1 MFSD12 AUP1 ATP2B4 NAB2 GTF2A1 EIF3M JMJD7-PLA2G4B MKRN3 PPP3CC BEND7 MYO1D KLHDC3 JUND FITM2 PLXNA2 TUBB2B SLC25A45 IDI1 POLR3D EPHA4 ENTPD4 PTPN9 PNKD PXN BTBD9 DMWD OGFOD1 MRPL47 MYO5A FOXP4 IGSF10 ZNF775 AKR1A1 MAN2B1 CTSO ITGA6 LSG1 TBC1D2 PANK2 OBSL1 GRN PAXIP1 ZBED3 INKA2 ZNF726 NXT1 PHB1 CCDC138 ATP1B3 EIF3K OTUD1 MRPL2 TOB1 DOCK9 JPH3 MSN AP3M1 RPRD1A SUPT5H PPP1R12A RNF182 PEBP1 TDRD3 MRPL15 TXNDC9 TENT5C TRMT61B MCM4 RGS10 TRPM3 CCDC50 SEMA7A LENG1 ARL8B PLCB4 LMBRD1 RNF41 DTNB NDRG3 IVNS1ABP SSH1 SIK1 CNDP1 PIK3C2B IL20RB HNRNPA1 RAB11A ODC1 RNF10 RNF2 EIF2B4 ERH FHIP1A POFUT1 GSS EXO5 SRCIN1 CDKAL1 NXT2 SLC19A2 MGAT4B STARD13 SLC25A53 SLC35E3 TBC1D15 DGKQ FKBP15 ADARB1 RAP1GAP2 KLHDC4 SMC4 CHP1 DIPK2A ST3GAL5 RBM41 DENND4A CBX6 NOL7 SCG3 PLEKHA5 COX5B NACA MYBL1 PFKP TRMT10C LYST FOXN3 SLC26A2 ARL4A REV1 DST TMX3 NPM1 VPS18 NSD2 HUWE1 AGAP1 ORMDL2 CHPF TUBB UBE2A PTOV1 TOM1
